Paper: PMC8561420
Source: Rummagene, which extracts columns of genes from supplementary tables. Genes are given as human symbols even where the study used another organism, and not in the table's order.

Column: supplementarytable3_ddab177.xlsx-TablePHRED20All-GeneName
Caption: impact, according to the Combined Annotation Dependent Depletion (CADD) annotation (PHRED-scaled C-score > 20, **Supplementary Material, Table S3**)  Click here for additional data file
Genes (31): ATF6B, BAG6, BLTP3A, BTN2A1, C6orf47, CARMIL1, CCHCR1, CSNK2B, GPANK1, LY6G5B, LY6G5C, MUCL3, NELFE, NOTCH4, OR10C1, OR11A1, OR4L1, OR5V1, OR8J1, PRRC2A, PSMB8, PSMB9, PSORS1C1, SKIC2, TAP1, TCF19, TNXB, TRIM31, TSBP1, VARS2, ZSCAN12

Column: supplementarytable6_ddab177.xlsx-A_EuropeNeg20_GO-Genes
Caption: the first 10 most significant terms for each annotation library are shown, while in **Supplementary Material, Table S6A–D**  Click here for additional data file
Genes (47): ABHD16A, AGER, AGPAT1, ATAT1, ATF6B, BAG6, BLK, BRD2, C4A, CSNK2B, CYFIP1, DDR1, DDX39B, DHX16, DXO, EHMT2, GABBR1, GTF2H4, H3C1, HFE, HLA-E, HSPA1B, LIPI, LSM2, MSH5, MTMR9, NEU1, NIPA1, OR11H7, POLR1H, POM121L2, POU5F1, PPP1R11, PPT2, PRSS16, RBM11, RNF5, SLC17A1, SLC17A3, SLC44A4, TAP1, TNF, TNXB, TUBB, TUBGCP5, VARS1, ZKSCAN3

Column: supplementarytable2_ddab177.xlsx-EU20PopChr6_geneslist-GeneName
Caption: View **Supplementary Material, Table S2**  Click here for additional data file
Genes (197): ABHD16A, AGER, AGPAT1, AIF1, APOM, ATAT1, ATF6B, ATP6V1G2, BAG6, BRD2, BTN2A1, BTN2A2, BTN3A1, BTN3A2, BTN3A3, BTNL2, C2, C4A, C6orf136, C6orf15, C6orf47, CARMIL1, CCHCR1, CDSN, CFB, CSNK2B, DDR1, DDX39B, DHX16, DXO, EHMT2, FLOT1, GABBR1, GPANK1, GPSM3, GPX5, GPX6, GTF2H4, H1-1, H1-3, H1-4, H1-5, H1-6, H2AC1, H2AC11, H2AC13, H2AC14, H2AC16, H2AC17, H2AC4, H2AC6, H2AC8, H2BC1, H2BC11, H2BC12, H2BC13, H2BC14, H2BC15, H2BC17, H2BC5, H2BC9, H3C1, H3C11, H3C12, H3C2, H3C6, H3C7, H3C8, H4C1, H4C13, H4C2, H4C3, H4C4, H4C5, H4C6, H4C7, H4C8, H4C9, HFE, HLA-B, HLA-C, HLA-DMA, HLA-DMB, HLA-DOA, HLA-DOB, HLA-DPA1, HLA-DPB1, HLA-DQA2, HLA-DQB2, HLA-DQB3, HLA-DRA, HLA-E, HLA-F, HSPA1B, HSPA1L, IER3, LSM2, LTA, LTB, LY6G5B, LY6G5C, LY6G6C, LY6G6D, LY6G6F, MCCD1, MDC1, MICA, MICB, MOG, MPIG6B, MSH5, MUC21, MUC22, MUCL3, NCR3, NELFE, NEU1, NFKBIL1, NKAPL, NOTCH4, NRM, OR10C1, OR11A1, OR12D2, OR12D3, OR14J1, OR2B2, OR2B3, OR2B6, OR2B8, OR2H1, OR2H2, OR2I1, OR2J2, OR2W1, OR5V1, PBX2, PGBD1, POLR1H, POM121L2, POU5F1, PPP1R11, PPP1R18, PPT2, PRRC2A, PRRT1, PRSS16, PSG1, PSMB8, PSMB9, PSORS1C1, PSORS1C2, RNF39, RNF5, SAPCD1, SCAND3, SCGN, SFTA2, SKIC2, SLC17A1, SLC17A2, SLC17A3, SLC17A4, SLC44A4, TAP1, TAP2, TCF19, TNF, TNXB, TRIM10, TRIM15, TRIM26, TRIM31, TRIM38, TRIM39, TRIM39-RPP21, TRIM40, TSBP1, TUBB, UBD, VARS1, VARS2, VWA7, WHR1, ZBTB12, ZFP57, ZKSCAN3, ZKSCAN4, ZNF165, ZNF184, ZNF311, ZNF391, ZSCAN12, ZSCAN16, ZSCAN23, ZSCAN31, ZSCAN9
